Source: Rummagene, which extracts columns of genes from supplementary tables. Genes are given as human symbols even where the study used another organism, and not in the table's order.

Genes (12): ACVR2A, RPLP0, SMAD2, AKAP13, LATS1, ITGB1, ITGA6, COL1A1, ACVR2B, PTK2, CCN1, ACVR1B
Column: CTM2-11-e475-s007.docx-0-Gene_name
Caption: FastStart Essential DNA green Master (Roche Diagnostics), with appropriate primer sets of selected genes (**Table S3**)  SUPPORTING INFORMATION  Click here for additional data file

Paper: PMC8255059
